Source: Rummagene, which extracts columns of genes from supplementary tables. Genes are given as human symbols even where the study used another organism, and not in the table's order.

Genes (5): GCK, HNF1A, HNF4A, INS, KLF11
Column: nihms897685.nxml--Gene; NIHMS897685-supplement-Supplementary___Appendix__online_only_material__etc__.docx-3-Gene
Caption: were assessed according to ACMG/AMP criteria, and 18 were classified pathogenic or likely pathogenic (**Table 1**)  Pathogenic or likely pathogenic MODY gene variants and TODAY study patient dataHNF4AGCKHNF1AKLF11INS

Genes (37): ABCC8, AGPAT2, ALMS1, BLK, BSCL2, CAV1, CAVIN1, CEL, CISD2, EIF2AK3, FOXP3, GATA6, GCK, GLIS3, GLUD1, HADH, HNF1A, HNF1B, HNF4A, INS, INSR, KCNJ11, KLF11, LMNA, NEUROD1, PAX4, PDX1, PLIN1, PPARG, PPP1R3A, PTF1A, RFX6, SIM1, SLC19A2, SLC2A2, WFS1, ZFP57
Column: NIHMS897685-supplement-Supplementary___Appendix__online_only_material__etc__.docx-2-Gene_name
Caption: A listing of the TODAY Study Group can be found in the **online appendix**

Genes (13): ABCC8, BLK, CEL, GCK, HNF1A, HNF1B, HNF4A, INS, KCNJ11, KLF11, NEUROD1, PAX4, PDX1
Column: NIHMS897685-supplement-Supplementary___Appendix__online_only_material__etc__.docx-5-Gene
Caption: A listing of the TODAY Study Group can be found in the **online appendix**

Genes (5): BLK, HNF1A, HNF1B, HNF4A, KLF11
Column: NIHMS897685-supplement-Supplementary___Appendix__online_only_material__etc__.docx-6-Gene
Caption: A listing of the TODAY Study Group can be found in the **online appendix**

Genes (9): ABCC8, BLK, CEL, GCK, HNF1A, HNF4A, KCNJ11, NEUROD1, PDX1
Column: NIHMS897685-supplement-Supplementary___Appendix__online_only_material__etc__.docx-7-Gene
Caption: A listing of the TODAY Study Group can be found in the **online appendix**

Genes (26): AGPAT2, ALMS1, BSCL2, CAV1, CAVIN1, CISD2, EIF2AK3, FOXP3, GATA6, GLIS3, GLUD1, HADH, INSR, LEP, LEPR, LMNA, MC4R, PLIN1, PPARG, PPP1R3A, PTF1A, RFX6, SIM1, SLC19A2, SLC2A2, WFS1
Column: NIHMS897685-supplement-Supplementary___Appendix__online_only_material__etc__.docx-8-Gene
Caption: A listing of the TODAY Study Group can be found in the **online appendix**

Paper: PMC5955780
